Source: Rummagene, which extracts columns of genes from supplementary tables. Genes are given as human symbols even where the study used another organism, and not in the table's order.

Genes (12): PADI4, LDHB, KLF15, YAP1, AJUBA, GAPDH, MKI67, LDHA, TOMM20, TLR9, MYD88, MPO
Column: CPR-9999-e70251-s002.xlsx-Table_S1-Table_S1_The_information_on_the_used_antibodies; CPR-59-e70251-s002.xlsx-Table_S1-Table_S1_The_information_on_the_used_antibodies

Paper: PMC13325889
